Paper: PMC12190606
Source: Rummagene, which extracts columns of genes from supplementary tables. Genes are given as human symbols even where the study used another organism, and not in the table's order.

Column: cells-14-00921.nxml-Table_2-Protease
Genes (11): ADAMTS1, ADAMTS9, CTSB, CTSL, FURIN, LONP1, MMP10, MMP2, PAPPA, TIMP1, TMPRSS6

Column: cells-14-00921.nxml-Table_3-Protease
Genes (19): CTSB, CTSD, CTSK, CTSL, CTSS, MMP1, MMP10, MMP11, MMP12, MMP13, MMP14, MMP2, MMP3, MMP7, MMP8, MMP9, SERPINE1, TIMP1, TIMP3
